Paper: PMC5290635
Source: Rummagene, which extracts columns of genes from supplementary tables. Genes are given as human symbols even where the study used another organism, and not in the table's order.

Column: 13073_2017_401_MOESM3_ESM.xlsx-SomaticCodingMutations-Gene
Genes (1882): INTS12, PTBP2, PPP2R1A, MAMLD1, TBC1D8, EIF4G1, HCST, DNAJC28, FBXL3, ANK2, USO1, ZNF70, IL12RB2, SMARCA1, MMP9, CYP2S1, SLIT1, NES, PSKH1, RETREG2, TNRC6A, RPAP2, GABRR1, MMP10, HTATSF1, CISD3, DOCK2, ZFAND2A, ATXN7L1, DLGAP2, TBC1D22A, CCR10, ZNF148, ATXN2, KRI1, APOB, DPF3, FAM81A, GABRB3, GGT5, GNL3L, SEC14L2, PCDHB12, NAA16, ABCA7, RSF1, POLK, ADAMTSL1, PDCD2L, NINL, TAF7L, OR56A3, SCARB1, COL25A1, ZNF396, EIF4H, VPS13A, RNF148, FRMD7, CHD5, CSRP2, POMGNT2, C15orf61, ARHGEF25, BCAS1, WNT16, ZNF527, PRR35, FAM184A, SLC16A2, EML4, PLEC, PPL, SELENOM, PTPRT, OR56A4, ATG2A, HTR1A, FBXO10, UBE2Q2, MGAM, CDC50A, RPL10A, LRP6, SLC9A4, FMNL1, SRCAP, FBN1, YES1, IRS1, TTC21A, DMD, SYBU, NUSAP1, C1orf116, UBE2T, CHGB, WDR70, TLE1, PLCL2, SLCO2A1, ZNF732, NGDN, CKAP5, WAC, CFAP92, ZRANB3, STK24, FBXO32, KPNA6, ZNF407, KBTBD12, KSR1, P3H2, CEP97, IRF2BP2, NECTIN2, ZNF682, ZNF558, BAIAP3, ABCA13, CHPF, CHD7, MPL, PIGQ, ATP10B, GUCA2A, NKRF, TTC7A, PLEKHA6, CDHR2, RIF1, STAM2, FGD3, FER, MYH14, TMPRSS7, CR2, CALR, APOL1, RAB3IP, KIFAP3, ABCG4, KIF19, ZNF700, GCLC, IBTK, EYA1, SPTBN2, MEGF8, APC2, ZNF496, WDR25, KANSL1, FAM135B, ZFAND5, PLAA, PPP1R12A, FAT3, PCMT1, DCBLD2, SMYD5, ERAP1, SLC35A2, SNIP1, VSTM1, PRX, AGFG2, KLHL21, ECSIT, ACIN1, CTNNA2, TMEM150C, HDGFL2, KNDC1, F11, TCIM, IQCK, HAP1, FMN1, VWA5B1, HYAL1, CDC42BPG, FHAD1, CDKL3, MCC, ZNF469, C1QTNF3, CLDN19, RGS7BP, SCUBE1, ASH1L, FAM187B, NR1I2, WDR35, TAMALIN, SULT6B1, FMNL3, HAUS2, BDP1, WASHC4, VWF, USP3, STRAP, AFM, NBN, ZNF544, DENND2B, JAK3, ADCY8, FNIP2, CCDC88C, FSCN3, GRAMD1A, ZNF839, AVPR2, MYL2, TNK1, C5, AMOTL1, KRT25, CYP7A1, ZP4, GALNTL6, REG3A, BCL6, XIRP2, BRF1, MAPKBP1, FBP1, IGF2R, KRCC1, EXOC3, USP4, TBC1D31, INPP5B, FAH, TMPRSS13, MAST4, OR2AT4, PRSS21, PCNX4, PLXNA3, LRRC25, ANXA10, ARHGAP9, NLRP10, TAF1, TIMM50, S100A1, INPP4A, MFSD2A, DNAH11, MBIP, BBS10, PLA2G6, UBE2M, SLX4, PUM1, OASL, IL4R, ITIH6, TNN, IQCJ-SCHIP1, DNMT1, MYLIP, PRKCG, CSF1R, TTC28, C3, COL6A5, FUZ, SBF2, LY6K, CPA6, SCGN, HENMT1, ABCC3, TTLL5, PITPNM2, GLP1R, SLC26A7, SLC6A17, NEUROD1, PRC1, NADSYN1, SAMD9L, NOP2, HIVEP3, STXBP3, RPH3AL, SPATA17, SH3BP1, BRD10, FER1L6, GYS2, LEMD3, SH2B1, SCARA3, CD72, EIF2A, PRDM2, DNPEP, FREM1, ADAMTS1, SEZ6L, KLHL27, RADX, ANKRD40, CPNE3, ZNF501, MAPK3, INSR, LARP1, ASIC2, TARS3, SYK, PRRC1, IL17RB, CACNA1E, TENM2, TRMT2A, SELP, PSMC2, MFHAS1, MASP2, MEF2A, ZDHHC19, LTN1, TNFAIP3, LRBA, ARFGEF2, XAF1, CPED1, RBM15, KLHDC8B, BAP1, ATP13A4, SLC13A3, ARHGAP20, BHLHE41, BLMH, DDX31, CPB1, WDR1, DAGLA, GLRA2, CHRNE, MVB12A, SCARB2, ZC3H15, PCM1, JPH2, VAT1L, ZHX2, RCBTB2, RAPGEF6, TERB1, TSPAN16, NBEAL2, CLEC4M, SRL, BRAT1, MTMR8, NDST1, SEMA3G, CFAP65, SLC3A2, EDEM3, EVL, RASGRP2, ZNF326, TARM1, AHCYL2, CAMKK1, BARD1, MRPS11, MFSD11, NELFCD, GRHL2, HHATL, ATF5, ADCY1, DNAJC11, DAZAP2, TRIM41, MTCH2, NIM1K, FGFBP2, THTPA, DNAH14, NR1H3, PCOLCE2, ADAD2, HAUS5, TTC23L, SH3D19, KIF17, USP44, PPP1R3C, PKNOX2, CRY2, GON4L, ADGRB3, PGLYRP2, DCC, MYH9, ALG13, GNB5, NRK, KIAA1755, SMG7, KANK3, MTMR9, HIRIP3, MYH7, SLITRK3, CD163L1, MRM1, TRIM35, RNASEK, RIPPLY1, APBB1, KCNA4, ATG16L1, DCAF11, SPG11, SPEF2, KCNJ11, ZBTB49, MXRA8, SEMA4C, MYOM1, PLEKHG4B, SIPA1L2, S100A5, ELF4, ESCO2, RIC8A, NOBOX, MMP13, RNF125, ATPSCKMT, PAX1, GRN, SOWAHA, ZC3HAV1, FNDC3A, SFTPD, ZNF335, NAPRT, RBM10, MEF2D, CKAP2, ALDH1L2, STARD13, CFAP52, SATB2, UCP3, TAC4, PKD2, DENND1C, XPO5, STPG2, OR8U1, LIPG, MEP1B, ARF4, SPATA21, SCN7A, NIPBL, SAMTOR, IGFLR1, CIITA, TRAIP, TENT2, DDX59, TRPM3, NXT1, ACSBG2, SYNPO2, TLN1, RAI1, PER1, CHRM4, CNTROB, NLK, SLC12A4, SLC39A9, PPM1G, CCN6, CLK3, DCAF12L1, COL6A6, SDCBP2, SLITRK1, CHD6, ZNF404, AGTPBP1, EHD2, MAP4K2, C16orf89, CEACAM8, GRIK1, KDM5C, TAX1BP3, EVX2, CCNF, NAT2, CAPN8, HR, RABIF, NTRK2, SPMIP8, PDZRN3, R3HDM1, ALDH4A1, OR52B2, PRR30, DPY19L3, SLC47A1, EFR3A, FLT4, FBF1, ODAD1, PPP1R15B, RIPK2, THADA, PANX2, OR2A12, AFDN, CLN8, PTPRK, ABCG8, ASB3, CCDC97, NLRC4, ZNF556, RABL3, PRKCSH, CAB39, NPAS4, NGEF, RTL4, RHNO1, PNCK, MTHFR, DENND1B, BLOC1S1, CRIP3, ZNF613, EPS8L3, SNRPN, URB2, TRPM5, EARS2, MYH8, AMOT, SERPINB12, SELENOV, PIP5KL1, TAF1A, SCML1, COPZ1, CBLB, CYB5D2, SPTBN4, SPAG6, NEK8, NSD1, PPP3R2, TACR3, MYCBP2, RBPJ, APBB3, ATP1A2, RRP12, RNF139, PRKAR1A, RRAD, ST8SIA1, MAGOH, FGD5, WDR41, CREB3L1, MIB2, OTC, TREM1, ZNF23, MAP4K4, CAPRIN2, EBF1, TJP1, NDFIP1, MTUS2, SPTLC1, DCAF17, GLYCTK, PCLO, ADAM22, NOP9, GET4, ULK4, BAD, AKAP3, CC2D1B, VRTN, EBLN2, GK2, KASH5, COBL, PLK1, CPAMD8, PRSS38, GUCY2D, SMOC1, KIAA1328, CWF19L2, MAGED2, ELP1, NDUFV2, RECK, ITGAD, NLGN1, CHD9, SLC1A5, ATP7A, PIK3C2G, PLOD3, SHANK1, CHGA, GALNT18, HTR2A, AARS1, CFAP46, TESMIN, PTPN13, SLC1A7, WDR77, USP40, CHML, FRMPD4, CLIP3, COL14A1, ACTL6B, ANKRD2, GCC2, SETD1A, SEC61A1, ELAPOR1, NLRP4, BIRC2, VSIR, TM9SF1, LRIG3, COL3A1, SLC52A1, FCHO1, FOXA3, ASPM, CD300C, DYRK1A, ANKHD1, KCNH8, DENND6A, ACTL6A, SLAMF8, IL2RB, NOTCH3, PIGS, ADAM8, DDHD1, CSNK1D, ATAD5, EMILIN2, FAM47E, TMEM67, ZC3H12C, CDH26, ECSCR, OR4P4, CAST, ADAM15, ARHGAP42, RASEF, TNS3, ANKRD16, ANKH, HDAC6, CEACAM3, ACLY, DCAF5, PPME1, FAP, DIXDC1, LY6H, GNL1, GTF2H3, SACK1C, MSH6, PHEX, SLFN5, HERC1, EHD4, NLGN4X, MAEA, LUC7L, CABP2, WDR62, WIPF2, SUGP2, CFAP91, EGFR, RHBDF2, TRIM27, RAPGEF5, NSFL1C, LHX2, LIME1, LRRTM3, NCOA6, GNE, RNF170, MGRN1, CPEB2, SLC25A39, E2F7, HIRA, TLL2, MICAL2, LRRN2, ST8SIA6, GAPVD1, CATSPER1, KMT2A, WIPF1, ASAH1, MAK, RPRD2, ZNF34, EMILIN1, SDHAF2, POSTN, PCDH7, PHF10, RASGRP1, C2CD5, SCUBE2, DYNC1LI1, FZR1, PCSK4, PARP11, LMX1B, RDH13, PRKD1, DNAI2, PPHLN1, SLC8A1, DBN1, GARNL3, ANGPTL2, GPNMB, MAPK7, FBXL5, TNRC18, SELENOO, TSN, PSMD7, SIDT1, PTDSS2, GARIN6, WNT11, HSPA5, PKP1, TIGD2, KIF13A, TAS2R42, KIAA0319L, L3MBTL1, WNT5A, ITPKB, KALRN, MOXD1, TFDP1, XYLT1, COL1A2, PAF1, EPO, STK40, HTRA2, HOXC4, TOPAZ1, HAT1, MTCP1, VWCE, GPRIN2, ZNF132, CWC27, SLC9A1, NLRC5, SLC47A2, PAAF1, ANKRD31, COL2A1, MAP1A, CNTNAP5, ADD3, COL4A4, BMP3, TWF1, GBF1, PHLPP1, HK3, LEPR, CARD14, RSPO2, XPO7, PPP6R3, STARD3, IFT74, YLPM1, PLOD1, RAET1E, NCKAP1, WDHD1, ULK1, OSTM1, DMP1, STAP2, LHX8, TRMT6, COL18A1, ST8SIA4, CILP2, PPWD1, PHLDB3, PEAR1, CATSPERB, DCLK2, EPB41L5, MUC15, ZNRF3, CENPC, SPNS3, REC8, ICOSLG, SH2D2A, CDH3, MLLT10, GCN1, SLC38A2, PIGG, RIMS2, MAB21L4, PREX2, AKT2, GSG1, PPFIA2, SH3PXD2B, HCFC2, NMRAL1, NCAPG, PHYHIPL, CCDC24, ZMYM1, BEND3, GART, ZNF347, GAS2L2, EPHA2, GPR18, EPRS1, FLT3, SLC25A4, LIMCH1, APOA4, ZNF79, SPTAN1, SLC9A6, MRPL12, SLC29A3, UBAC2, ROBO3, ALDH1A1, GYG2, DNAJC5, ITIH1, DENND1A, FBXO46, IMPG2, EIF3B, KIF5A, B3GNT2, SART3, ELAVL3, HSF4, KIF4A, ADIPOQ, RIMBP2, GLRX2, ENTREP2, CCDC88A, SLC15A5, VTI1B, SLC10A2, CELSR3, RNF31, ALMS1, FRY, CYP27C1, WASHC5, NFASC, LTA4H, LRRC39, CPSF1, LASP1, ENTPD2, SPINK1, TAS2R10, QSOX1, REV1, CCDC7, CKAP2L, ZNF582, MAP1B, RAD51AP2, RASGRF2, MRTFB, NAV3, SEMG2, TTC39C, APEX2, PI4KA, FBXW8, USP34, ARHGEF10, ECI2, DIP2B, SYT1, GCHFR, NUDT7, MAGEE2, UNK, ANKRD12, OR6N2, RCN1, AIMP1, GJA10, GHDC, CLCC1, VPS8, TBXT, TOGARAM1, ZC3H13, NCOA1, ZBTB39, SPEM2, PCDHB6, EPM2A, KCNC1, ACOT7, EIF4E1B, PRRC2A, RIMS3, DNAJC13, JADE1, PRDM4, FNDC1, NALF2, PHC2, ANO5, RNF17, FBN2, SPTBN1, KIF12, NFATC1, AP4B1, TBX2, LRRFIP1, TTLL7, PPP3CB, USP24, IFT80, JAKMIP3, ODR4, CCT6B, CHRM5, MROH6, FGG, STPG1, DZIP3, METTL25B, TIPRL, TDRD9, ADAMTS18, FGFR1, MERTK, SAMD14, RXFP2, TPMT, ROS1, IPO4, PSMB10, ABTB2, ZNF267, EPHX1, SPTA1, HCLS1, ZMYM2, ZNF692, COPS9, ACSS3, FIZ1, RANBP17, ADAMTSL4, SGPP1, MYOC, USP54, FH, NHLRC1, PCDHGA10, PLXNA2, MCAM, PLIN4, CCDC171, BLM, FOXR2, LSM14B, PTPRR, TRRAP, TCEA2, MCM3AP, TSKS, ARL5A, TBL2, DICER1, TSPAN2, VCAN, SAMD1, BCL10, SETD6, GPR52, ZBTB38, USB1, NAP1L4, PCDH18, LBP, HECA, LRRC55, PPP4R3A, SLC15A1, GRHL3, PLG, TRIM9, LTV1, TNXB, MAGI1, ELP2, TAF8, KPNA1, CAPN13, PLCD1, LRRC8C, CD19, ELN, MED12L, CFAP299, WWOX, SBF1, ZNF570, DDX25, PDE6C, CNTNAP4, PBXIP1, MON2, MFSD2B, KCNS1, WDR90, OTX1, FNDC3B, ABCG2, ABCA4, TSPAN31, SMG5, AP3B1, U2SURP, CSMD2, PIBF1, MAML3, HIPK1, PIWIL2, SV2C, METTL22, COPB1, CRYBG2, LMAN2, KDM4C, TPR, TNIK, SPATA31G1, ODF2, ENTPD6, XPNPEP1, SEPHS2, DRC5, TFEC, SLC17A8, ABCC11, CD164L2, MLLT1, CABLES2, KLHL3, MGAT5B, CDCP1, ACBD7, OAS3, H3C6, SUPT6H, ECD, ANO9, OGFOD3, WDR74, AGTR2, PHKB, PCDHGB2, AGAP1, CRYBA1, HSP90AA1, DENND5A, LRFN5, SLC10A3, RASIP1, MAP2K7, ABCA2, ARHGAP11A, MYH3, AKAP13, SP110, SLC24A5, XDH, MTOR, HEATR4, SPMAP2, VIL1, DISP1, PIK3CB, ADAM30, TMEM260, MYO18A, SCRN3, PRDM1, COL4A1, CUX2, ZNF536, FSIP2, PLAAT1, SF3B4, SACK1H, AP2A2, BAZ2B, TAX1BP1, FRMD4B, CABP5, COL5A2, GRIN2C, SLC22A1, SCN8A, APOA1, GABRG3, MUCL3, USP43, SGSM3, ADAM12, ECHDC2, HECTD4, PTX3, LATS1, TM9SF4, LZTR1, PHF1, GGA1, SRGAP3, BAZ1B, NOP56, MINK1, DNAAF5, GPR83, PLXND1, C8orf74, LY75, MKNK1, CAMK1G, ECE1, KDR, GPC4, IQSEC2, PLEKHA4, ZNF485, NHSL1, ERICH3, TANC1, HDAC11, PYGL, LIPN, CTTN, ANKRD50, DOCK4, RBM44, CRB2, TIAM2, CEP128, SENP3, UACA, SLC66A2, GSDMA, ADAMTS10, PLA2R1, ADARB1, C5AR2, FIGNL1, COL4A2, SNX16, TCFL5, PIWIL4, PDIA2, LGSN, CDH24, S100PBP, RYR3, RWDD2B, ZNF638, CENPE, CBX4, AGGF1, EN1, SIKE1, CASP8, HHAT, PC, UBE2Z, ADGRE2, MYO5A, CCDC77, TEAD4, MYO9B, TAS1R3, ROR1, DROSHA, ANO4, STUB1, TRPM4, MED8, HSPA4, BPTF, UGT1A7, TP53BP1, CACNA1B, RBMS3, RCAN3, HGFAC, PICALM, SORBS2, SMTNL1, MTRES1, HYKK, ERCC2, SSH1, FYB1, SYCP2, RANGAP1, P2RY14, NARF, NVL, SLC25A25, RASA3, HMOX2, TAF9B, POLQ, HDGFL3, MC4R, DTX1, DOCK7, PTPRS, LVRN, MS4A15, NANOS3, AMBRA1, NAT10, SSH2, SS18L2, PANK4, PPARG, SMARCA4, FAM135A, RPS12, TNFRSF10D, DOCK11, DSCAM, HECTD1, NEU3, TMC6, ACAD9, ITIH4, RGSL1, IL36B, KIAA0586, WNK2, OSBPL1A, PPIG, CRELD1, SEMA3E, PAH, KCNV1, MESD, CASR, FAM184B, PCNX3, CPNE6, SMARCA2, PLK4, MID2, PABPN1L, AKR7A2, NUP98, ZNF592, ZCCHC2, LAP3, TCHHL1, INO80, SPOCK1, DMGDH, DCLK1, GAD1, ROCK2, HINFP, ATP2B2, CDK5RAP3, AGAP2, CLDN4, ZC3H18, CIDEA, GLMP, SPRR1B, CHST10, NPHP4, MATN2, ABCB8, POU2F3, MTHFD1L, HMGN1, PRCP, PTGFRN, ZHX3, MINDY1, LCN15, FLNA, MAP3K9, RINT1, ADARB2, MAML1, ERAL1, CD101, DAB2IP, SLC26A2, GPD2, CLSTN3, XRCC5, SIM1, CLVS1, PJA2, GREB1L, PCMTD2, ZBTB21, SCN11A, ADAM11, ACCS, MADD, ZNF644, ZBTB14, GTPBP3, CHST14, RAD50, B4GALT6, PSMD12, SLC4A8, KLF11, RDX, RBM33, SCRN2, RELN, E2F4, WAS, CHRNA9, UTP20, ITGA9, SEMG1, MIS18BP1, KCTD19, SEC14L1, MYOM3, LARP1B, F5, ADCY10, ITGA11, USF3, MTHFD1, ZDHHC14, CR1, CFAP43, MYH7B, SPZ1, ABCC9, SERPINB13, PAPPA, CAMSAP2, MBP, KLRC4, DLL4, FAXDC2, SYNPR, ANK1, SLC6A20, CCKBR, GABRA5, CAND2, RAP1GAP2, RBM42, SCPEP1, LRRC69, LAMA4, CEP162, GLA, ASIC4, MCF2L, TBX5, NOTCH1, TCF25, ADM, PLEKHA8, MOB1B, GPRIN1, CTPS2, NOX4, RPL13A, ESRP2, HAS3, PGM1, CEMIP, TTC12, C1R, ALOX12B, VPS26C, DOCK3, ZFYVE26, FHOD3, TTC7B, SH3GLB2, SKIDA1, COL24A1, POMC, LIMA1, SLC9C2, SPATA6L, STAP1, SMPD1, RTKN2, ZSCAN20, NKX6-1, C11orf21, LPCAT1, NUP155, STMN2, PPP1R15A, CYP2E1, ZFYVE27, RUBCN, PTRH2, CTNNA3, TASOR2, BID, GABRB1, ARHGAP24, NFE2L2, DUSP16, USP11, SLFN14, CARMIL1, KANK1, ZFP69B, TM7SF2, HPSE, DYTN, KLK9, SGCZ, CARMIL3, MGA, SNCAIP, EVI5, GOLGB1, ITGB1BP1, DDX23, COL9A1, PKNOX1, SAGE1, CEP350, PAN2, DNAJC22, BCAM, PCDHA1, FNDC7, PON3, UPK2, EXOSC4, CHD1, ARHGEF12, ATG4D, ZNF362, AGR3, IL21R, USP16, TRANK1, MYO1A, SMS, ATP8B2, ACSM3, STRN, FILIP1, PTMS, IGDCC3, ZNF280C, BLK, ZNF836, SLC25A31, EIF2AK2, E2F1, SUCLG1, TENM4, BRSK1, ADCK2, MEIOC, ATF6B, SLC9A3, AQP9, DPF2, GRIA4, ELP4, FTHL17, NR4A2, PROM1, GIGYF1, AADACL4, CD5, KCNB2, PTCD3, PTGES2, SPECC1L, SLC22A10, MAP2, TPK1, PRKN, HPGDS, SH3GL2, EI24, CEP104, CFAP74, MTBP, PDGFRA, RHOBTB3, TTLL4, GGT7, TBXA2R, NCAPH, ATP2B1, SYTL2, CTSE, DKK3, RPS6KA4, SLC1A4, ATP13A2, WLS, SKAP1, LONRF3, TPST1, PLTP, GLI3, XKR3, LGALS1, BIN1, PPP2R5E, ZNF219, CARNMT1, IFT122, STX17, LRRN1, SLCO4C1, PEX7, FDPS, RSPH6A, PIEZO1, PLEKHN1, TIGD3, SCAMP3, DEUP1, CCNK, KDM3B, KLHL24, PNISR, RTTN, SUN5, DNLZ, COL11A1, VWA8, LSP1, CTNNBL1, NID1, NSD2, TBC1D4, IKZF5, NIPA2, RUFY3, LHFPL6, ATF6, GJA3, PZP, ARFGAP1, PCDHA11, GNAS, TMEM132A, ZXDC, SSC4D, TSPOAP1, CHD2, AKAP6, FMNL2, JAKMIP1, TRIM55, LRCH4, NOP14, AQP4, SAP18, GPATCH8, AXIN2, ITGB4, C1orf56, AREL1, ANKRD42, KIAA1210, HTT, ARSF, FIS1, ZNFX1, ZNF142, PRUNE1, WNK3, SPINK5, SLC22A5, PIN4, SLC28A2, PRKAG3, IPO9, SLC17A6, ENTPD5, PRMT9, HEATR5B, WNK1, PDXK, TNIP1, WHAMM, PDS5A, DNAJC10, GARIN4, IMPA2, THOC2, MOSPD1, PHF13, KAT6A, CCDC80, GLMN, MANSC1, TSPAN7, MCPH1, AUP1, NPEPL1, IFT172, DACH1, JOSD1, MYO3A, TSC2, CPSF4, ADNP2, MYO7A, FNDC11, GANAB, CCT3, SORCS3, OTOP2, CMYA5, CYBB, SEC31A, RERE, NOSIP, NQO2, SLC27A1, ADGRA2, ETFBKMT, TTLL8, IQCF6, GRIN2B, USP25, TUBGCP6, PDF, ELL2, PPP1R13B, OR52K1, GPR152, LRIT1, LCORL, RAD54L2, ILF3, ZBTB16, TSPYL4, MTA1, MDGA2, PLA1A, FXR2, CACNA2D4, MAP3K4, SCNN1A, STX1B, ITPRIPL1, ITPR1, PSME3IP1, PROSER1, GAL3ST1, DUSP26, GLRA1, CNTD1, SNCG, RNF216, TM6SF2, ACTN4, ELMO2, L3MBTL4, SETD1B, MAMDC4, ADGRA3, CPLANE1, DBF4B, GCNT7, APP, DHX30, PDCD7, QRICH1, CENPF, MGAT2, ITGB8, CTTNBP2NL, EIF2B5, OR52A5, DIPK1A, GATC, BRK1, CATSPERD, PLPPR2, TAF4B, INKA1, CABCOCO1, PNLIPRP1, RBL2, TOP2B, SFMBT2, HFM1, CXXC1, DGKG, TBC1D25, VPS4A, LEKR1, IL4I1, RNF20, TLR1, HTR5A, STMN3, NRROS, ACSM1, SCN1A, ENTHD1, CPS1, TMEM59L, PTPRC, DHX35, OVOL2, CHD8, CLTC, OR10X1, NR1D1, CLEC4C, MTNR1B, DMXL1, SMURF2, SRPX, FAM120B, PUS7, USP33, CDAN1, CUX1, ALOX15B, LRP8, DZIP1, ORC4, CEP290, MMRN2, LDB1, ADAM9, PSME4, BIRC6, RAB37, FSTL3, CABIN1, ERCC6L2, POLR3B, CPNE8, CASP5, CLEC11A, XBP1, FARP1, PCDH17, PAPLN, NDRG4, ALK, ACAN, HDLBP, WWP2, PDE5A, APPL2, MYLK2, ADGRB2, CTNNA1, ABCD4, C1S, ZACN, PAPOLB, GABBR2, DEDD2, ATF7IP, LPAR6, PNPT1, TEX15, RNF111, GRK4, KAT2A, DSCAML1, SERPINB11, PIAS1, FCSK, PPP1R3A, LRRIQ1, RIMKLA, AHDC1, LMOD2, BRWD1, LAMA2, UBR5, INTS1, FN1, FSTL1, NUP205, IL7R, SLC24A2, PIWIL1, TRPS1, VPS41, EXOC6B, DCDC2B, SLC2A14, MAGEC3, EML5, TBC1D17, FRRS1L, AQP8, POU6F1, HASPIN, SH2D5

Column: 13073_2017_401_MOESM3_ESM.xlsx-SomaticCodingMutations-GeneID
Genes (1879): AGTPBP1, PDS5A, LIMA1, ATF5, CTNNA3, LSM14B, CYP2E1, INPP5B, C3, RASIP1, DAGLA, CYBB, PIWIL1, POLR3B, XYLT1, EML5, CHRNE, ADIPOQ, SEMA3E, ABCG4, R3HDM1, PRKCSH, HSF4, CREB3L1, PKNOX1, RGSL1, TRANK1, CXXC1, MASP2, TAF4B, CHD9, SLC66A2, ZNF536, CDH24, TRIM27, RIMKLA, E2F7, JADE1, RBM33, LRIG3, SPAG6, PRMT9, OR2A12, PSMC2, DLL4, EPHA2, CFAP91, ANKRD12, LIPN, CPNE8, PLOD3, PAPLN, NIPA2, NBEAL2, GREB1L, PREX2, DNLZ, BIRC2, WLS, TIAM2, LMX1B, PRDM4, CFAP74, SEMA3G, RAI1, LHX8, TTC12, WNK2, PAH, URB2, CCNF, ATP7A, IL21R, PIK3C2G, FBF1, C1R, CARMIL1, SLC1A7, PNISR, MYH9, ADGRE2, KIF19, ATXN2, CWC27, LAMA2, RNF148, ZNF267, KCNH8, PANX2, ZFAND5, L3MBTL1, ITGB8, SYNPR, ERICH3, NUP98, GYG2, GAL3ST1, NLGN4X, P2RY14, SLC12A4, NOP56, ZNRF3, L3MBTL4, ELAPOR1, ERAP1, ACSM1, PRRC1, KIAA1755, ADM, SATB2, ADAM9, SAMTOR, MTMR9, AGAP1, OTOP2, MKNK1, RNF125, ZNF485, NVL, MAML1, CABIN1, ANKRD2, IGFLR1, COPS9, PITPNM2, PPARG, ABCB8, SIM1, USO1, EARS2, SIPA1L2, FGG, DNAJC11, TIPRL, FCSK, CD300C, PDZRN3, CFAP92, SLC25A39, BLOC1S1, VRTN, METTL25B, ASAH1, MTHFD1, QSOX1, SPTLC1, KBTBD12, EIF2AK2, HHAT, GARIN6, KSR1, IL7R, TNIP1, XBP1, LEMD3, PUS7, DNPEP, HOXC4, TPST1, ABCA4, FGD3, PKD2, CSNK1D, WDR25, C1orf56, ATF6, TTC21A, INTS1, PLEKHN1, DEUP1, PLIN4, DBF4B, CDAN1, TBC1D17, KDM4C, CWF19L2, SCN7A, APPL2, HDGFL2, B3GNT2, SH3BP1, DDX59, PLEKHA8, LRIT1, AMOTL1, OAS3, DENND1B, ZRANB3, XKR3, LTN1, CSMD2, ABCA7, GCHFR, AKAP3, MEP1B, SOWAHA, TTLL7, CRY2, ACSS3, ZNF347, ENTREP2, ZC3H18, EYA1, RTTN, EIF4H, AGTR2, FYB1, AXIN2, ZNF496, USP24, RIMBP2, RPS12, RSPH6A, CAPN13, EIF3B, GLP1R, TBX5, LRRC39, USP44, ZNF556, RYR3, ZHX3, FHOD3, MON2, GLMN, ZNF132, MMRN2, SCARB2, GGA1, FRMD7, RASA3, CSF1R, SENP3, UCP3, ITGA9, PCDHA1, ECD, AP2A2, IBTK, SSC4D, DNAJC22, SBF2, EGFR, PDIA2, BLK, CFAP52, PHLDB3, COL4A1, B4GALT6, LRRFIP1, RXFP2, SRL, AKT2, HSPA5, TRPM4, NGEF, PIGQ, OASL, VWA8, PCMTD2, ADGRA3, IQCF6, SPMIP8, KDM3B, EVL, HSPA4, ENTHD1, ARFGAP1, TSKS, DOCK11, ELN, FLT4, SGPP1, STAP1, PCDHB6, CPS1, GLRX2, SLC28A2, PSME4, SLCO4C1, CPNE3, SMG7, TNXB, KIAA1328, ACSM3, HDLBP, USP25, XAF1, KANK3, RHNO1, KLHL24, LTV1, NEU3, MYO9B, ALDH4A1, GABRR1, CTPS2, CPED1, FIZ1, ORC4, CEP290, ZXDC, ZNF280C, APC2, REC8, CAMSAP2, SCML1, NINL, MBIP, CLSTN3, RBPJ, FHAD1, DCAF17, SLAMF8, MTMR8, BID, HAP1, LY6K, RECK, UBE2M, ELP4, CDCP1, SLC10A3, TJP1, DSCAM, P3H2, ERCC2, LRRN1, GPC4, AHDC1, PJA2, BCAM, PLPPR2, ZACN, DUSP26, GARNL3, EBF1, ENTPD5, PCDHB12, DMD, TBC1D22A, ABCC9, MOSPD1, PLXNA3, CC2D1B, NR4A2, DCBLD2, LAP3, PCSK4, RUFY3, MAPK3, INO80, ADAM22, CYP2S1, BHLHE41, SMARCA4, SLC38A2, ECSCR, POMC, PHLPP1, UBE2Q2, CAMK1G, PKNOX2, FIS1, MAK, NPAS4, PLAA, MPL, CHGA, CAPN8, PPL, ADAMTSL1, TFEC, SELENOV, SLC2A14, KAT6A, CDKL3, RPRD2, MAP3K9, VWCE, PRRC2A, TENM4, MAGEC3, FUZ, NAP1L4, CARD14, C5AR2, ARHGAP11A, STX17, PLA2G6, CCDC88A, SEMA4C, MROH6, VSTM1, SDHAF2, CPSF4, NOP9, CR2, RNF170, FSCN3, UTP20, ITPKB, DAZAP2, EVX2, ZNF23, GAD1, NLRC4, SCGN, PNLIPRP1, ZBTB14, NUDT7, GGT5, NOSIP, CHRNA9, SCAMP3, TPR, SPINK5, MAST4, NPHP4, DYRK1A, MYH14, JOSD1, CTTN, SPZ1, VPS8, SNRPN, PIWIL4, SMARCA1, EPO, CEMIP, RASGRP1, SH3GL2, XPO7, FER1L6, PDXK, BIRC6, CBLB, ASH1L, RCN1, PLXND1, TAMALIN, HPGDS, RERE, SLFN14, TUBGCP6, BDP1, TSPYL4, POU6F1, TRAIP, GSDMA, ST8SIA6, KIF5A, S100PBP, C1S, FAM81A, TTC7B, BRK1, SLC47A1, COL24A1, RUBCN, GET4, RBM44, KANK1, MMP9, USP40, SPTBN4, EIF2B5, TREM1, TAF1, PAN2, SP110, APOB, FOXR2, RNF17, CLN8, UACA, ATAD5, OSTM1, GLRA1, SKAP1, FLNA, ATP10B, SLC13A3, CTNNA2, RIPK2, TMPRSS13, PLEKHA6, PHF13, STX1B, GANAB, WNT11, SPATA17, PDE6C, FSTL3, ROR1, CUX2, MCAM, KCNA4, NOBOX, XIRP2, ZBTB39, SLC24A2, MTCP1, NSD1, CEP104, LVRN, ANK2, GARIN4, TTLL8, WDR70, SPMAP2, KAT2A, RIPPLY1, KLHDC8B, ADAMTS1, LHX2, LY6H, DDX25, BRWD1, TTC23L, IMPG2, TAF1A, ACCS, PPP1R3C, DOCK7, SPNS3, CLCC1, SERPINB12, RIC8A, DCC, CDK5RAP3, LRP6, NBN, DPY19L3, ATP8B2, KDR, MAP4K4, TM6SF2, SYBU, PGM1, SLC22A10, SLC10A2, APBB3, ITGB4, TBC1D31, COL14A1, PLAAT1, RPH3AL, PCOLCE2, ATF6B, ABCC11, NSD2, ANXA10, SNX16, PPP1R12A, SUN5, IMPA2, BLMH, GATC, XRCC5, STAM2, USP43, ZNF592, MUCL3, CFAP299, CDC50A, ZNF326, DNAJC5, OSBPL1A, CHGB, CPSF1, PHF10, HECA, MRPS11, BAP1, TRIM35, MAB21L4, CPNE6, E2F1, RPS6KA4, DMGDH, PSMD12, FAH, CHRM5, ANKHD1, AGFG2, PDF, FOXA3, ST8SIA1, BAZ2B, KIF17, ANKRD42, TIGD3, KRT25, MAML3, INTS12, DENND6A, NUP155, NR1H3, CD163L1, CIITA, WASHC5, XPNPEP1, OR56A4, EI24, GUCA2A, CHD5, CASR, ZNF644, SPATA6L, NCAPG, CHST10, CACNA2D4, PCLO, SPOCK1, IPO4, DOCK2, SACK1C, HASPIN, VPS4A, PPP2R5E, OR8U1, HCLS1, TOGARAM1, HSP90AA1, LSP1, TLN1, TCF25, PROM1, IL4I1, ITGA11, PUM1, TBC1D4, RAD50, DCDC2B, PEX7, NHLRC1, ASIC2, TRIM55, RHOBTB3, FAM184B, VWA5B1, FIGNL1, KLHL27, OR4P4, TAFAZZIN, THTPA, ECHDC2, VIL1, LONRF3, U2SURP, GLYCTK, GABRB1, ELAVL3, SH2B1, ZSCAN20, PTRH2, PPP4R3A, NQO2, PIEZO1, SSH1, MYO5A, COPZ1, MYH7B, LRCH4, TIMM50, STXBP3, FBXL5, FNDC7, CACNA1E, LRBA, PYGL, PPHLN1, CHPF, CFAP65, HAUS5, LRP8, CLDN19, CNTNAP4, SCN1A, PIGG, DROSHA, NIPBL, PIN4, PBXIP1, PEAR1, MTCH2, WWOX, PRKAG3, PRKN, CLTC, KMT2D, PPP2R1A, HDAC6, MIB2, CEP128, PNCK, SNCAIP, XDH, ACTL6A, UPK2, NLGN1, SELP, COL5A2, NANOS3, ZNF700, NDRG4, MGAT5B, B4GAT1, DMXL1, ARHGAP42, APOA1, NTRK2, AP3B1, REV1, NADSYN1, ATPSCKMT, ZNF70, TNIK, CYP27C1, SYNPO2, DNAJC13, MYO1A, SCPEP1, LRRC8C, TNFRSF10D, ZNF836, MEGF8, GPATCH8, RBL2, LHFPL6, ODF2, EHD4, SDCBP2, UBE2T, FH, ITIH4, AQP9, RETREG2, PCM1, ICOSLG, SMS, PLEKHG4B, PPME1, CHD6, MAPK7, BIN1, ADARB1, MYO18A, SEZ6L, SIKE1, SEC31A, IKZF5, SPEM2, DDHD1, ARF4, RNF111, STARD13, POLQ, TM9SF4, LRRC25, ZC3H13, MEF2D, CCNK, ZNF404, KPNA1, WDR90, CTNNBL1, TAS2R42, ELMO2, DRC5, KALRN, APOA4, USP4, NEUROD1, GLA, KMT2A, GART, MID2, ALOX12B, PZP, DAB2IP, COL3A1, TAS2R10, WDR74, NAV3, BLM, PRR30, PDCD7, ATP2B2, RAPGEF6, SAMD14, GAPVD1, SLC1A5, CMYA5, OR56A3, MSH6, LCN15, BBS10, RPL10A, ULK1, PLA2R1, ACAD9, LRRC69, MYH3, PLCL2, FGD5, DNAAF5, WAS, RSPO2, TARS3, ERCC6L2, SF3B4, TRRAP, ASPM, COL11A1, CHD7, NOTCH1, VWF, SART3, CCDC171, PTX3, TNN, RNF20, MFSD2A, PRX, GCN1, NLRP4, CENPC, PRUNE1, AMOT, LAMA4, EXOC6B, STARD3, CCN6, DCAF12L1, ANO5, PIWIL2, TRPM5, ST8SIA4, CPA6, CATSPERD, PIK3CB, DIXDC1, GALNTL6, HYAL1, MTHFD1L, HDAC11, KLK9, CR1, PPM1G, CYP7A1, PRSS38, CASP5, ANKH, CELSR3, NR1I2, ZNFX1, FBN2, CKAP5, SEMG1, PIBF1, PLK1, PKP1, ANK1, FN1, ERAL1, MMP10, ZNF570, BEND3, ARHGAP24, RAB3IP, HECTD4, USP11, MAP1A, NFE2L2, AIMP1, SAP18, HTATSF1, TWF1, S100A1, PLK4, UBAC2, ANKRD40, ROBO3, MYOM3, DLGAP2, CATSPER1, TANC1, ODAD1, NHSL1, RDH13, RNASEK, OR2AT4, SYT1, ZNF469, PCDHA11, MXRA8, HPSE, DNAJC10, BCAS1, EIF4G1, TERB1, SUGP2, IL17RB, NOP14, SPTBN1, BPTF, RIMS2, MCPH1, UNK, SLC25A25, IRF2BP2, VPS13A, WNK1, PAX1, ACTL6B, MYOC, ASIC4, FNDC3B, RTKN2, WHAMM, CABLES2, ARHGAP20, KCTD19, BRAT1, CRELD1, GCC2, GRK4, UBR5, SCN11A, GRHL3, NIM1K, KDM5C, ATXN7L1, ZNF527, DENND2B, NUP205, HK3, MAP2, GOLGB1, ZNF613, TSC2, MYOM1, CCDC80, PIGS, RPL13A, BAIAP3, SETD1A, F5, TIGD2, CCT6B, SLC15A5, OVOL2, PIAS1, DKK3, ADAM11, MGAT2, MYH8, DSCAML1, SELENOO, GTPBP3, FAXDC2, SCN8A, TACR3, SLC26A2, CDHR2, TAS1R3, ARHGEF25, FNDC11, WDR35, SLITRK1, EN1, LDB1, PLEC, AMBRA1, NKX6-1, MADD, TLR1, PANK4, SCRN3, CACNA1B, CLDN4, SGSM3, KANSL1, RHBDF2, MAP4K2, C2CD5, MAGEE2, LRRTM3, WNT5A, FSTL1, MCC, GRN, FRMPD4, AHCYL2, COL25A1, PAPOLB, KIF13A, CTTNBP2NL, RSF1, ACAN, GGT7, SLC9A3, PHKB, TRMT2A, AFM, NCOA1, SERPINB11, PRDM1, FARP1, SLC9C2, SLC15A1, GJA3, ECI2, TSPAN16, SLC25A31, TAF8, SPECC1L, EXOC3, MMP13, CILP2, LRRC55, TNS3, AKAP6, ZBTB21, PCDH18, PCMT1, ANO4, FNIP2, DCLK1, ACKR2, SEC14L1, CENPE, MCM3AP, ECE1, STRN, RBMS3, KCNS1, INKA1, ATG4D, SAMD9L, PPP1R13B, TAF7L, MYH7, SPRR1B, TSPAN31, IFT80, ABCD4, TCHHL1, TMPRSS7, COPB1, SH2D2A, CLK3, TSPOAP1, F11, LASP1, ADAMTSL4, CTSE, RCAN3, CEACAM3, FTHL17, ROCK2, BARD1, RABL3, ADCY8, CEP162, SKIDA1, FAM184A, ELF4, DZIP3, CCKBR, CTNNA1, SLIT1, ITIH6, RADX, SLC4A8, HCST, IL4R, RTL4, TTC39C, GK2, HERC1, FLT3, SELENOM, WDHD1, HIRA, GPR52, TLE1, CLUH, LIMCH1, EPM2A, VPS26C, SCNN1A, GPRIN1, PSME3IP1, SLC8A1, RBM10, TMEM67, HTR5A, NAT2, VCAN, IQCK, PTBP2, PTGFRN, ZBTB38, MFSD11, MOB1B, TOPAZ1, SLC3A2, FMNL3, COL6A5, VSIR, CFAP46, ESRP2, SHANK1, DYNC1LI1, PTCD3, KIAA1210, DPF3, CDC42BPG, OR52A5, PHYHIPL, FAM187B, RDX, TENT2, CAPRIN2, TAC4, DBN1, USP3, FILIP1, NOP2, MGRN1, REG3A, SLC17A8, TBXA2R, MYL2, TTLL5, TBXT, MTNR1B, SETD6, ATP13A4, NEK8, SACK1H, MESD, PPP1R15B, APOL1, ITPR1, KASH5, STAP2, GABRA5, PPP6R3, SLFN5, SPTA1, BAD, CAND2, ABTB2, JAKMIP3, INPP4A, ZMYM2, TMEM132A, TESMIN, CD164L2, ENTPD2, GARS1, RASEF, RRAD, CDH3, PHEX, ZNF638, LGALS1, CARNMT1, CFAP43, SH3PXD2B, ABCG8, TTLL4, HGFAC, CNTD1, MAGI1, RABIF, DIP2B, SSH2, TAX1BP3, PAPPA, RPAP2, PLA1A, CLVS1, GCNT7, SMYD5, OR52B2, EXOSC4, AGAP2, LZTR1, C1QTNF3, ETFBKMT, WDR1, ANKRD50, ADARB2, HINFP, TFDP1, PTPN13, ACIN1, ABCA13, CUX1, SETD1B, CRYBA1, ZNF839, LBP, LY75, SS18L2, CNTROB, RAD54L2, MBP, TRMT6, POSTN, ITGB1BP1, SPTBN2, SLCO2A1, DHX35, BRD10, LRRN2, ADAD2, EDEM3, LCORL, TCEA2, POU2F3, ITPRIPL1, BRSK1, FNDC3A, EPS8L3, HR, SPATA31G1, ZFAND2A, GUCY2D, KLHL21, MAMLD1, GRIA4, EML4, GNE, RNF139, DPF2, BCL10, ADAMTS10, KIAA0319L, FBP1, DTX1, COL9A1, TENM3, CHD1, PDE5A, GNB5, OTC, NLRC5, SUPT6H, ADAM12, SPEF2, LTA4H, DCLK2, PTGES2, C16orf89, FGFR1, DMP1, SPATA21, IL12RB2, ATP1A2, LMAN2, ZC3H15, GCLC, SMURF2, PRSS21, COL1A2, TBX2, MLLT1, CAB39, AZIN2, DCAF5, CHML, SLC17A6, ZCCHC2, CRIP3, DICER1, GRIN2C, CNTNAP5, METTL22, HEATR5B, GPR18, HMOX2, WNK3, TNK1, GRHL2, NKRF, SERPINB13, ILF3, TTC28, DHX30, ATG2A, FMNL2, RAPGEF5, SMARCA2, AGR3, MRTFB, LIME1, BCL6, MRPL12, CCR10, PPP1R3A, SLC9A1, E2F4, MED12L, AARS1, PCDH17, LEPR, TAX1BP1, ZNF682, LARP1, DGKG, SLC22A5, CBX4, EIF2A, ADGRB2, GBF1, IL36B, GABRB3, PER1, MYO7A, AKAP13, NDUFV2, RAP1GAP2, LATS1, EMILIN1, ZNF34, NALF2, NOX4, NAPRT, NES, DNAH14, MCF2L, HAUS2, TLL2, COL6A6, WIPF1, SPG11, FXR2, BRF1, PSMB10, PPIG, SLC9A6, CABP2, MUC15, ARHGEF10, ENTPD6, CCDC97, XPO5, AADACL4, NDFIP1, PON3, PCDHGA10, SLC1A4, WDR77, RIMS3, ZMYM1, NARF, GLRA2, IGDCC3, ABCC3, LARP1B, PDCD2L, MAP3K4, RBM42, ALDH1A1, COL4A4, PRDM2, SMOC1, PTDSS2, YLPM1, BMP3, RIF1, FBXO46, PRCP, SEC61A1, DISP1, NMRAL1, MAPKBP1, KCNB2, YES1, TMEM150C, NOTCH3, GLMP, SCRN2, ZNF544, FDPS, UBE2Z, RELN, ARSF, ADCK2, GALNT18, ACSBG2, ADCY1, TMEM260, ELP1, NRROS, SYK, SLC52A1, LPCAT1, ABCG2, GNL1, GABBR2, FAM135B, DNAI2, DDX23, SLC6A20, CABCOCO1, BAZ1B, NCKAP1, GIGYF1, MTHFR, ZNF335, HTR1A, CCDC77, KCNC1, MANSC1, ALMS1, TAF9B, MTRES1, TASOR2, CARMIL3, HYKK, RANGAP1, SCARB1, EFR3A, MGA, KLF11, GSG1, SLC29A3, CYB5D2, RRP12, TNRC6A, SYCP2, ARHGEF12, PLCD1, RWDD2B, CASP8, PTPRC, GNAS, CKAP2L, SH3GLB2, RCBTB2, SH3D19, LIPG, SEC14L2, DOCK4, ADGRB3, DENND5A, OR6N2, MDGA2, ZNF148, ZNF396, SFTPD, NAT10, ESCO2, ZDHHC19, CPAMD8, MTA1, JAK3, FREM1, USF3, PROSER1, ADGRA2, SBF1, TM7SF2, ARFGEF2, SLC35A2, SGCZ, PCDHGB2, AQP4, PAF1, SMPD1, FRMD4B, HTR2A, PCNX4, CHD8, LRRIQ1, ADCY10, SLC47A2, CDH26, ZBTB16, CATSPERB, MOXD1, PPWD1, SLC24A5, TCFL5, TSPAN7, HECTD1, TRPS1, USP33, NCAPH, PTPRT, ELL2, ANKRD31, ZHX2, MED8, IFT172, SUCLG1, PSMD7, KCNV1, PPP3R2, DNAH11, EPB41L5, MINK1, USP54, NAA16, ROS1, TBC1D25, RBM15, ZNF407, COL2A1, HFM1, TNFAIP3, C5, ATF7IP, C11orf21, KIAA0586, CD101, EIF4E1B, SLC27A1, GRIK1, NXT1, CLIP3, VPS41, ITIH1, GTF2H3, DCAF11, FAT3, CPB1, FSIP2, MAP1B, PAAF1, PTMS, PC, FBXL3, USP34, SEPTIN12, TRIM9, VAT1L, HTT, OGFOD3, RNF216, CSRP2, AGGF1, SRPX, TMEM59L, OTX1, HMGN1, CLEC11A, SPINK1, PIP5KL1, PHC2, TSPAN2, NELFCD, PHF1, CEACAM8, ZFYVE26, TEAD4, RGS7BP, GYS2, ALG13, GLI3, MINDY1, OR52K1, CEP97, NFASC, ADNP2, PABPN1L, ZC3HAV1, KLRC4, NGDN, KRI1, SCUBE1, SLITRK3, MEIOC, APBB1, FAM47E, MS4A15, ZNF501, AFDN, MYLK2, PLXNA2, SAGE1, IGF2R, FZR1, KNDC1, RASGRF2, ACOT7, CRYBG2, SEPHS2, EPRS1, SMG5, LMOD2, ACBD7, ARL5A, SAMD1, HAS3, IFT74, S100A5, CEP350, WASHC4, APP, MYCBP2, WAC, TPMT, MYO3A, PRR35, WNT16, CLEC4C, IPO9, CHST14, PCDH7, SORBS2, CLEC4M, WDR41, TPK1, COBL, CAST, FAP, DOCK3, MAGED2, ZP4, SV2C, ZDHHC14, UGT1A7, PPP1R15A, LGSN, DNAJC28, FCHO1, NRK, CCDC88C, HIVEP3, STMN2, ADAM15, DUSP16, SLC25A4, GPR152, JAKMIP1, COL4A2, MFHAS1, RAB37, ADAM30, TDRD9, SLC9A4, GHDC, SFMBT2, SLC6A17, ZFP69B, SLC39A9, FNDC1, HIPK1, ATP2B1, CABP5, ACTN4, GPD2, GABRG3, DENND1A, RANBP17, KPNA6, SEMG2, SLC16A2, MFSD2B, ALOX15B, CD19, RAD51AP2, CPEB2, FGFBP2, TSN, ADD3, ATP13A2, INSR, WIPF2, CKAP2, MGAM, PPP3CB, MYLIP, MAEA, IL2RB, HIRIP3, USB1, RNF31, SLC26A7, ABCA2, STK24, DEDD2, MERTK, CRB2, SYTL2, LUC7L, LRFN5, ZNF692, SCUBE2, POMGNT2, ZNF219, CHRM4, SNCG, HENMT1, MTOR, FBXW8, MATN2, MAP2K7, GPR83, TARM1, FBXO32, C1orf116, DZIP1, GON4L, ZNF362, PARP11, PTPRK, DDX31, TTC7A, VTI1B, MLLT10, ARHGAP9, SORCS3, STPG2, TOP2B, ATG16L1, WDR62, CCDC24, GNL3L, ZBTB49, IQSEC2, JPH2, MICAL2, PTPRS, AP4B1, MTUS2, NFATC1, TBC1D8, ADAM8, TENM2, TCIM, POLK, FAM120B, EVI5, COL18A1, CPLANE1, KLHL3, GJA10, CALR, ODR4, SIDT1, ACLY, PI4KA, CHD2, PDGFRA, ZC3H12C, RAET1E, EMILIN2, USP16, KIF4A, STK40, AUP1, MEF2A, SPTAN1, KRCC1, CIDEA, TP53BP1, NR1D1, ELP2, MC4R, FBXO10, RINT1, STRAP, SCARA3, PLG, PCNX3, ZNF732, PLEKHA4, PTPRR, ALDH1L2, IRS1, CENPF, SLX4, STPG1, ANKRD16, PGLYRP2, PICALM, DENND1C, PNPT1, DYTN, STUB1, SRCAP, MTARC2, DNMT1, TBL2, HDGFL3, FER, GRAMD1A, FMN1, FAM135A, NDST1, ZFYVE27, TRIM41, HTRA2, TMC6, DIPK1A, PLTP, ANGPTL2, LPAR6, C15orf61, GPRIN2, TEX15, EPHX1, PRKD1, MAMDC4, MVB12A, ZNF79, SNIP1, TNRC18, EHD2, KIF12, CCT3, CAMKK1, ULK4, CD72, PSKH1, GPNMB, ALK, RASGRP2, AQP8, PRKCG, ZNF142, THADA, FBN1, PRC1, PLOD1, NCOA6, NLK, HAT1, SLC22A1, KCNJ11, KIFAP3, AREL1, ADAMTS18, MAGOH, NSFL1C, SH2D5, EBLN2, SRGAP3, SMTNL1, FRY, STMN3, TRPM3, NUSAP1, NLRP10, IFT122, AVPR2, FMNL1, ZNF582, QRICH1, ITGAD, NID1, HEATR4, NECTIN2, SULT6B1, AKR7A2, MIS18BP1, ANO9, HHATL, ECSIT, C8orf74, TM9SF1, APEX2, CD5, PRKAR1A, WWP2, HCFC2, THOC2, PPFIA2, MTBP, ZNF558
